Paper: PMC5866556
Source: Rummagene, which extracts columns of genes from supplementary tables. Genes are given as human symbols even where the study used another organism, and not in the table's order.

Column: pnas.201715492.nxml--Gene
Caption: within each separate family. This yielded a total of 37 variants across 37 genes (**Table 1**)  Rare variants segregating with sound–color synesthesia within each familyACAP3FMO5SNX27ADARLRRC71HSD17B7C1orf110RGS21SLC26A9IRAK2SLIT2*SLC34A2GCFGACLPTM1LMYO10*MRPS30ITGA2*ADAMTS6ADCK2SEC16AWDFY4ROBO3*IPO8MCRS1LRCH1FNDC3ACOL4A1*CMTM5HYDINSDK2UNC13DFN3KZNF230MYT1CECR1SLC9A6*
Genes (31): ACAP3, ADA2, ADAMTS6, ADAR, ADCK2, CCDC190, CLPTM1L, CMTM5, FGA, FMO5, FN3K, FNDC3A, GC, HSD17B7, HYDIN, IPO8, IRAK2, LRCH1, LRRC71, MCRS1, MRPS30, MYT1, RGS21, SDK2, SEC16A, SLC26A9, SLC34A2, SNX27, UNC13D, WDFY4, ZNF230
